Paper: PMC3261131
Gene lists read by software from the paper's tables and supplementary files (Rummagene). Names were converted to human gene symbols, whatever the organism studied; row order is not kept.

Column: v1.xml-Table_2-Gene
Genes (7): DRD3 GRM5 INS GRK5 HCRTR1 TACR1 KCNN3
